Paper: PMC5984179
Source: Rummagene, which extracts columns of genes from supplementary tables. Genes are given as human symbols even where the study used another organism, and not in the table's order.

Column: v1.xml-Table_1-Unnamed_0
Genes (13): ACTB, ANXA1, CFL1, CLC, GAPDH, H3C1, H4C1, PFN1, PRG2, PRG3, RNASE2, RNASE3, S100A9
